Paper: PMC12414927
Gene lists read by software from the paper's tables and supplementary files (Rummagene). Names were converted to human gene symbols, whatever the organism studied; row order is not kept.

Column: fncel-19-1646156.nxml-TABLE_1-Causative_gene
Genes (16): IMPG2, PRPF8, CERKL, CRB1, MT-ATP6, RPGR, CLRN1, NR2E3, RHO, EYS, PCARE, USH2A, RP2, IFT140, ABCC6, RP1
